Paper: PMC9303321
Gene lists read by software from the paper's tables and supplementary files (Rummagene). Names were converted to human gene symbols, whatever the organism studied; row order is not kept.

Column: BPH-179-1679-s001.docx-0-TABLE_1_Sequences_of_primers_List_of_genes_screened_by_Quantitative_Real-Time_Polymerase_Chain_Reaction
Caption: Mix (Applied Biosystems, Waltham, MA, USA) and gene specific primers, as detailed in Table **S1**  Table S1. Sequences of primers. List of genes screened by Quantitative Real‐Time Polymerase Chain Reaction  Click here for additional data file
Genes (8): CDK1 CDK2 CNR1 CNR2 GAPDH GPR55 NAAA TRPV1
